Gene lists read by software from the paper's tables and supplementary files (Rummagene). Names were converted to human gene symbols, whatever the organism studied; row order is not kept.

Genes (226): ABCB1, ABCG2, ABL1, ADAR, ALK, ALKBH1, ANKRD26, APOBEC3A, ARHGAP35, ARID5B, ARIH2, ASPG, ASXL1, ASXL3, ATM, BCL2, BCOR, BCR, BRCA1, BRCA2, CALR, CBFB, CBL, CCN1, CD274, CD33, CD34, CD38, CD8A, CDA, CDCA7L, CDK6, CDKN1B, CEBPA, COX8A, CRBN, CREB1, CREBBP, CRP, CSF3R, CTNNB1, CXCR4, CXCR6, CXXC5, CYP1A1, CYP1B1, CYP2C19, CYP2E1, CYP3A4, CYP3A5, CYP4F2, DCK, DDX41, DHX15, DNMT3A, DNMT3B, EDNRB, EEF1A2, EGFR, EIF4B, EIF4E, EIF4EBP1, ELANE, ERBB2, ERCC2, ERG, ESR1, ETV6, EZH2, FANCA, FANCB, FASLG, FBXW7, FKBP5, FLT3, FOS, FOSL2, FOXP3, FPGS, FSTL4, FTO, FYN, GATA1, GATA2, GFI1, GH1, GLI1, GRM1, GSK3A, GSK3B, GSTP1, HAMP, HCFC1, HDAC1, HDAC9, HFE, HHEX, HLA-C, HLA-G, HOXA9, HPSE, HSPD1, IDH1, IDH2, IL10, IL17A, IL17F, IL3, INO80B, IPO9, JAK2, JAK3, KDM1A, KIR2DL4, KIT, KLF1, KMT2A, KMT2B, KRAS, LRP11, LUC7L2, LYPLA1, LYST, LYZL4, MAF, MALT1, MAP2K7, MAP4, MAPK8, MAPT, MARCO, MDM2, MECP2, MPL, MPO, MT-CYB, MTHFR, MTOR, MYB, MYBPC2, MYBPC3, MYC, MYD88, NAPRT, NAT2, NCOR1, NCR2, NOD2, NPM1, NQO1, NR3C1, NRAS, NT5C2, NUP62, NUP98, PDCD1, PDE9A, PDGFRA, PGK2, PIK3CA, PIM1, PIP4K2A, PLXNB1, PML, POU1F1, PPP2R1A, PPP2R1B, PPP2R2A, PRP4K, PSMD5, PTMS, PTPA, PTPN11, RAD51, RAD52, REST, RLF, RMI1, RPS10, RPS6KB1, RUNX1, RUNX1T1, RUNX2, RUNX3, SAMHD1, SERPINA1, SETBP1, SETD2, SF3B1, SH2B3, SHH, SKI, SLC24A3, SLC29A1, SLU7, SMARCA5, SMC1A, SMYD2, SPI1, SRSF2, STAT1, STAT3, STAT5B, TAPBPL, TERT, TET2, TLR4, TNFRSF11A, TNS3, TOP3A, TP53, TRIB1, TYK2, TYMS, U2AF1, UNG, WRN, WT1, XPC, XRCC1, ZBTB7A, ZHX2, ZNF221, ZNF274, ZNF672, ZNF763
Column: 41598_2020_68649_MOESM4_ESM.xlsx-AML-genes-AKT1
Caption: gene panel proposed for each case study are included in the Supplementary Materials (Table **S3**)  Supplementary Table S3

Genes (507): ABCB1, ABCB6, ABCC1, ABCC11, ABCE1, ABCG2, ABL1, ACAP1, ACAP2, ACE, ACTN4, ADA2, ADAM10, ADAM17, ADAMTS15, ADARB1, ADCY1, ADCY2, AGO1, AGTR1, AKAP10, AKIP1, AKT1, AKT2, AMELX, AMOTL1, ANO1, APAF1, APC2, APOB, APOE, APP, AR, ARF1, ARF4, ARF6, ARHGEF1, ARL4A, ARL8B, ARRB2, ARSB, ASAP1, ATAT1, ATF1, ATL3, ATM, ATR, AURKA, AXIN1, AZIN1, BABAM2, BAIAP2, BARD1, BAX, BCAR1, BCL2, BCR, BDKRB1, BECN1, BMP15, BMPR1B, BRCA1, BRCA2, BRIP1, BRK1, BST2, CA1, CA2, CACNA1B, CALR, CAMK2G, CASP2, CASP8, CASR, CAV1, CCNB1, CCND1, CD24, CD36, CD44, CDC42, CDH1, CDK1, CDK4, CDK9, CDKN1A, CDKN2A, CELSR2, CFL1, CFTR, CHD1, CHEK1, CHEK2, CKLF, CLDN1, CMTR1, COIL, COL1A1, COMT, COPS6, CPT1A, CREB1, CRH, CRHR1, CSF1, CSF1R, CSF2RA, CSNK1G1, CSNK2A1, CTBP2, CTCF, CTLA4, CTNNB1, CTTN, CUX1, CYB5A, CYP2C19, CYP2C8, CYP2D6, CYP2E1, DCN, DDX23, DECR1, DHX15, DHX16, DHX58, DICER1, DLC1, DNAH8, DNMT3A, DRG1, EEA1, EGFR, EHMT2, EIF2AK3, EIF2AK4, EIF2S1, ELK1, EPCAM, EPO, ERBB2, ERBB3, ERBB4, ERCC1, ERCC2, ERN1, ESR1, ESRP2, ESS2, ETV6, EZH2, EZR, FAAH, FAM20A, FANCA, FANCD2, FANCI, FBXO28, FBXW7, FGF14, FGF2, FGFR1, FGFR2, FGFR4, FHIT, FIP1L1, FLT4, FMR1, FOXA1, FOXL2, FOXO3, FOXP3, FXYD1, GAB1, GALNT12, GALNT6, GAPDH, GAS7, GATA3, GFAP, GHR, GJA1, GJB1, GLS, GNAS, GPI, GPNMB, GPR132, GRB2, GRHL1, GRHL3, GRIA1, GRIN1, GSK3B, GTF2B, GUCY2F, HDAC1, HEBP1, HEY1, HFM1, HIF1A, HIVEP3, HPR, HRAS, HSF1, HSP90AA1, HSP90AB1, HSPB1, IKBKE, IL1B, IL4R, IMMT, INS, IRF8, ITCH, JAK2, KAT5, KCNE1, KCNJ11, KCNJ2, KCNQ1, KCNQ2, KEAP1, KLF4, KLHDC7A, KMT2C, KRAS, KRT15, L3MBTL3, LAMB1, LCK, LDLR, LDLRAP1, LEPR, LGALS4, LMAN1, LMNA, LOX, MAP1LC3A, MAP2K4, MAP2K5, MAP2K6, MAP3K1, MAPK1, MAPK14, MAPK8, MAPK8IP1, MAPK8IP3, MAPKAPK2, MASTL, MCM8, MDM2, MED12, MED14, MEN1, MIB1, MIEN1, MLH1, MME, MMP14, MMP2, MMUT, MR1, MSH2, MSN, MST1, MST1R, MTA1, MTA2, MTA3, MTHFR, MTOR, MUC5AC, MUTYH, MYC, NAE1, NANOG, NAT2, NBN, NCK1, NCK2, NEDD4, NEDD4L, NEDD8, NEDD9, NFKBIA, NME1, NOD2, NOS3, NOTCH1, NOTCH3, NOX5, NQO1, NR4A2, NRAS, NRP1, NSF, NUB1, NUMB, NUTF2, OCRL, P2RY2, PA2G4, PADI4, PAFAH1B1, PAK1, PAK2, PAK4, PALB2, PARD3, PARD6A, PARP1, PCNA, PDCD10, PDGFRA, PDP1, PGR, PHLDA3, PICK1, PIK3C3, PIK3CA, PIK3CB, PIK3CD, PIK3CG, PIN1, PITX2, PKD1, PKD2, PLD1, PLD2, PLEK, PLK4, PLP1, PMP22, POLG, POLR3K, PON1, POT1, POU1F1, POU5F1, PPARG, PPM1G, PPP2R1A, PRDX1, PRKAA1, PRKAB1, PRKCA, PRKCE, PRKDC, PRL, PRNP, PRP4K, PRRT2, PRRX1, PSEN1, PSMD5, PSTPIP1, PTEN, PTK2, PTK2B, PTPN11, PTPN18, PTPRF, PTPRJ, PXN, RAB10, RAB11A, RAB1A, RAB22A, RAB23, RAB24, RAB27A, RAB2A, RAB33B, RAB34, RAB35, RAB4A, RAB5A, RAB6A, RAB7A, RAB7B, RAB8A, RABAC1, RAC1, RAC3, RAD51, RAD51B, RAF1, RALGDS, RAN, RBBP8, RDX, RELA, RET, RHOA, RHOC, RHOQ, RIC8A, RIN1, RIOK2, RNASE1, RND1, RNF213, RNPEP, RPL27A, RPS6KB1, RRM1, RUNX2, RYR1, S100A4, SCN1A, SCN2A, SCRIB, SDHB, SDHD, SEC24D, SELENBP1, SELENOW, SEMA3F, SENP1, SEPHS1, SF3B1, SFTPC, SH2B1, SH3BP4, SIRT1, SIRT6, SKP2, SLC5A5, SLC9A1, SLCO1B1, SLX4, SMAD3, SMAD4, SMN2, SMURF2, SOD2, SPHK1, SPRY2, SRC, SRGAP2, STARD13, STARD8, STAT1, STAT2, STAT3, STAT5A, STIM1, STK11, SVIL, SYK, SYVN1, TALDO1, TCF4, TDP1, TERT, TET1, TF, TGFB1, TGFBR1, TGM2, TIAM1, TIPRL, TLK2, TLN2, TOE1, TOP1, TOX3, TP53, TP73, TPT1, TRIM25, TRIM28, TRIM62, TRIO, TRPM7, TRPV1, TRPV4, TSC22D3, TUBB3, TYRP1, U2AF1, UGT1A1, UIMC1, UMOD, UQCRHL, USF1, USF3, USP1, VAV1, VDR, VIM, VPS35, VRK3, WDR43, WEE1, WWOX, XPA, XRCC1, XRCC2, YAP1, YIPF5, ZAR1, ZHX2, ZNF135, ZNF217, ZNF516
Column: 41598_2020_68649_MOESM4_ESM.xlsx-BreastCancer_genes-BRAF
Caption: gene panel proposed for each case study are included in the Supplementary Materials (Table **S3**)  Supplementary Table S3

Genes (524): AARS2, ABCB1, ABCB4, ABCC4, ABCG2, ABI1, ABL1, ABL2, ACP3, ACTR1B, ADH1B, ADIPOQ, ADIPOR1, ADORA2A, AGAP2, AHR, AKT1, AKT3, ALDH2, ALDH9A1, ALOX12, AMD1, AMPH, AMZ2, ANXA2, AOPEP, APC, APOB, APOBEC3G, APOC3, APOE, AR, ARF1, ARF6, ATF3, ATM, ATP4A, ATR, AXIN2, BAG6, BAZ2A, BCHE, BCL11A, BCL2, BDNF, BGLAP, BIK, BMPR2, BRAF, BRCA1, BRCA2, BRD2, BRIP1, BTG2, BUB1B, C3, CA4, CASP3, CASP8, CASR, CBR1, CCDC78, CCHCR1, CCL2, CCL5, CCN1, CCND1, CCND2, CCR2, CD40LG, CD82, CDC42, CDH1, CDK1, CDK11B, CDK4, CDK5, CDK5RAP2, CDKAL1, CDKN1A, CDKN1B, CDKN2A, CDON, CGB5, CHD1, CHD4, CHEK2, CHRM3, CHUK, CNOT1, COL18A1, COL1A1, COMT, COX18, CREB1, CRP, CTBP2, CTC1, CTCF, CTDSPL, CTNNB1, CTSA, CUL3, CX3CR1, CXCL8, CXCR4, CYB5A, CYP17A1, CYP19A1, CYP1A1, CYP1B1, CYP24A1, CYP2D6, CYP2E1, CYP2R1, DAB2IP, DAPK2, DBN1, DHODH, DHX15, DKK3, DNAH8, DTYMK, DUT, E2F1, EEF1A2, EFNA5, EFNB2, EGFR, EHBP1, EHMT2, EIF4E, ELAC2, ELK1, EP300, EPAS1, EPCAM, EPHA5, EPHB2, EPHX1, ERAP1, ERBB2, ERBB3, ERCC1, ERCC2, ERCC3, ERG, ESR1, ESR2, ETS1, ETS2, ETV6, ETV7, EWSR1, EZH2, F2RL1, FANCA, FANCI, FASN, FAT1, FBN1, FCF1, FGF10, FGF9, FGFR2, FGFR4, FKBP4, FLACC1, FMN1, FOLH1, FOXA1, FOXO1, FOXO3, FOXP4, FRK, FRMD6, FSD1, FTO, FUT2, G6PC2, GABRA1, GAPDH, GCKR, GET3, GHRL, GOLPH3L, GP6, GPRC5B, GPRC6A, GPX1, GRIK1, GRK3, GSK3B, GSTK1, GSTP1, GZMM, H2AC18, H3C14, HAPLN1, HAT1, HCFC1, HDAC1, HDAC2, HEY1, HIF1A, HLA-DRB1, HMGA2, HMGCR, HNF1B, HOXB13, HRAS, HSD17B4, HSD3B1, HSP90AA1, HSPA4, HTR3B, HUWE1, ID4, IDH1, IFI27, IFT81, IGF1, IGF1R, IGFBP2, IGFBP3, IL10, IL10RA, IL10RB, IL17RA, IL1B, IL1RN, IL2, IL21, IL31RA, IL4I1, IL6, INF2, INTS6, IRAK4, IRS1, IRS2, IRX4, ITGA2, ITGA6, ITGA9, JAK2, JAZF1, JMJD1C, KDM4C, KDR, KEAP1, KIT, KLF12, KLF6, KLK14, KLK2, KLK3, KLK4, KMT2A, KMT2C, KMT2D, KRAS, KRT14, KRT6A, KRT79, LAMP1, LCN2, LCT, LDAH, LEPR, LIG4, LILRA3, LIN28B, LMTK2, LPAR2, LPL, LRSAM1, MAGEA11, MAGEC3, MAP2K1, MAP3K8, MAPK1, MAPK14, MAPK8, MAPKAPK2, MAPT, MARCHF8, MARK2, MC1R, MC4R, MCM3, MDM2, MDM4, MED25, MFSD2A, MGMT, MID1, MLH1, MLH3, MLPH, MLX, MMAB, MMP2, MRNIP, MRTFB, MSH2, MSH5, MSH6, MSMB, MSN, MSR1, MTHFR, MTOR, MUC1, MUTYH, MYC, MYO1C, MYO6, NAALADL2, NANOG, NAT2, NBN, NCOA2, NCOA3, NCOR1, NCOR2, NDUFS2, NEDD9, NFAT5, NFKB1, NFKBIA, NKX3-1, NOD2, NOL10, NOS3, NOTCH4, NPHP1, NQO1, NR2E1, NR3C1, NR5A2, NRIP1, NSD1, NSD2, OAS1, OAS2, OCA2, OPRD1, ORAI1, OTUB1, P2RX7, PAK2, PAK6, PALB2, PARD6A, PARP1, PAWR, PCSK1, PCSK9, PDE4D, PDE8B, PDLIM5, PDPK1, PEX14, PEX2, PHLPP2, PIAS2, PIK3CA, PIK3R1, PIM1, PKD1L3, PKHD1, PKN1, PLAT, PLK1, PLXNB1, POLB, POR, PPARG, PPFIBP2, PPP6R2, PRDM9, PRKAA2, PRKD1, PRKDC, PRL, PRMT6, PROM1, PRPF31, PSCA, PSMD4, PSMD5, PSMD9, PTEN, RAB11A, RAB5A, RAB8A, RAC1, RAD50, RAD51, RALA, RASSF1, REPS2, RET, REV3L, RFX6, RHOA, RHOD, RIT2, RNASEH2A, RNASEL, RNF19A, RNF41, ROCK2, RPS6KB1, RPS6KB2, RPTOR, S100A10, SACK1G, SATB2, SCARB1, SDK1, SEMA6B, SENP2, SENP6, SERPINA1, SETD7, SGK1, SH3BP1, SH3KBP1, SH3RF1, SHBG, SHMT1, SIAH2, SIX1, SKP2, SLC19A1, SLC1A2, SLC22A3, SLC41A1, SLC9C2, SLCO1B1, SMAD4, SNCA, SNRNP70, SOD2, SORT1, SPDEF, SPINK5, SPOP, SPTY2D1, SQSTM1, SRC, SRD5A2, SS18L1, ST8SIA4, STAT3, STAT5A, STK11, SUMO2, SUMO4, SYTL1, TACSTD2, TARDBP, TBC1D10A, TBP, TBX1, TCF7L2, TERT, TET1, TGFB1, TGFBR2, THADA, TK1, TLR1, TLR10, TLR4, TLR5, TLR9, TMEM37, TMEM38B, TMPRSS2, TNF, TNFRSF11B, TNFRSF1A, TNFSF10, TNK2, TNS3, TP53, TP63, TRA, TRAM1, TREX2, TRIM27, TRPV6, TRRAP, TSC2, TTC9, UGDH, UGT2B15, ULK1, UNC5D, USF2, USP10, USP2, USP39, USP44, USP7, UXT, VDR, VEGFA, VGLL3, WDR35, WDR77, WFS1, XAGE3, XPC, XPO1, XPR1, XRCC1, YAP1, ZBTB10, ZFHX3, ZNF652
Column: 41598_2020_68649_MOESM4_ESM.xlsx-ProstateCancer-genes-x
Caption: gene panel proposed for each case study are included in the Supplementary Materials (Table **S3**)  Supplementary Table S3

Paper: PMC7378213
